Paper: PMC13536307
Source: Rummagene, which extracts columns of genes from supplementary tables. Genes are given as human symbols even where the study used another organism, and not in the table's order.

Column: jds-21-2-932_-_Table_S1,_Fig._S1.docx-0-Gene_symbol
Genes (1117): A2M, AAMP, ABCF1, ABHD14B, ABI3BP, ABRACL, ACBD3, ACLY, ACO1, ACO2, ACTB, ACTC1, ACTL6A, ACTN1, ACTN2, ACTN4, ACTR2, ACTR3, ACY1, ACYP1, ACYP2, ADA, ADAM9, ADGRG6, ADISSP, ADPRS, ADSS2, AFAP1L2, AFP, AGRN, AHCY, AHNAK, AHSA1, AHSG, AIFM1, AIMP1, AK1, AK2, AK3, AKAP12, AKR1A1, AKR1B1, AKR1C3, ALB, ALCAM, ALDH1A3, ALDH9A1, ALDOA, ALDOC, ALMS1, ALYREF, ANKMY1, ANP32A, ANP32B, ANXA1, ANXA2, ANXA5, AP1B1, APEH, APEX1, API5, APIP, APLP2, APOH, APP, AQR, ARCN1, ARF3, ARG1, ARHGDIA, ARHGDIB, ARPC1B, ARPC2, ARPC4, ARPC5, ARSA, ATIC, ATOX1, ATP1A1, ATP5F1A, ATRN, AXL, AZGP1, B2M, B4GALT1, BAG3, BASP1, BCAM, BCAP31, BCAT1, BGN, BID, BLMH, BLVRA, BLVRB, BPNT1, BSG, BTD, C10orf67, C11orf68, C19orf33, C1QBP, C1R, C1S, C3, C4A, C9, CA2, CAB39, CACYBP, CALM1, CALML3, CALML5, CALR, CALU, CAND1, CANT1, CANX, CAP1, CAPG, CAPN1, CAPN2, CAPNS1, CAPRIN1, CAPZA1, CAPZA2, CAPZB, CARS1, CASP14, CASP3, CAST, CAT, CBX1, CBX3, CCDC138, CCDC25, CCDC80, CCN1, CCN2, CCN3, CCT2, CCT3, CCT4, CCT5, CCT6A, CCT6B, CCT7, CCT8, CD109, CD248, CD44, CD55, CD59, CD63, CD9, CDC37, CDH1, CDH13, CDH2, CDH3, CDSN, CDV3, CFB, CFH, CFL1, CFL2, CGB1, CHCHD4, CHD7, CHI3L1, CHMP2B, CHMP4B, CHORDC1, CIAPIN1, CLIC1, CLINT1, CLSTN1, CLTA, CLTB, CLTC, CLU, CMBL, CMPK1, CNBP, CNN3, CNPY2, COA6, COL12A1, COL17A1, COL18A1, COL1A1, COL1A2, COL2A1, COL3A1, COL4A1, COL4A2, COL4A3, COL5A1, COL5A2, COL6A1, COL6A2, COL6A3, COL7A1, COPA, COPB2, COPG1, COPS4, COPZ1, CORO1C, COTL1, COX17, CPA4, CPOX, CPPED1, CPVL, CRABP2, CRELD2, CRIM1, CRK, CRKL, CRYZ, CS, CSE1L, CSF1, CSPG4, CSRP1, CST3, CST6, CSTA, CSTB, CTBS, CTNNA1, CTSA, CTSB, CTSC, CTSD, CTSH, CTSL, CTSS, CTSV, CTSZ, CTTN, CUTA, CUTC, CXCL1, CXCL8, CYCS, CYRIB, CZIB, DAG1, DAZAP1, DBI, DCAF8, DCBLD2, DCD, DCN, DCTD, DCTN2, DCTPP1, DDAH1, DDB1, DDR1, DDT, DDX21, DDX39B, DDX42, DEK, DENR, DIABLO, DKK1, DKK3, DLD, DLL1, DLST, DNAJB6, DNAJC8, DNAJC9, DNASE2, DNPEP, DPH3, DPP3, DSC1, DSC2, DSC3, DSG1, DSG2, DSP, DSTN, DTD1, DUT, DYNC1I2, DYNLL2, ECI1, ECM1, EDF1, EEA1, EEF1A1, EEF1B2, EEF1D, EEF1G, EEF2, EFEMP1, EFHD2, EFNA1, EFNB1, EGFR, EIF1AX, EIF2A, EIF2S1, EIF2S2, EIF2S3, EIF3B, EIF3CL, EIF3G, EIF3I, EIF3J, EIF4A1, EIF4B, EIF4G1, EIF5A, EIF6, ELAVL1, ELOB, ELOC, EML4, ENO1, ENO3, ENOPH1, EPCAM, EPRS1, ERAP1, ERH, ERO1A, ERP29, ERP44, ESD, ESYT1, ETF1, EWSR1, EXOSC2, EXT2, EZR, F11R, FABP5, FAH, FAHD1, FAM3C, FASN, FAT2, FBLN1, FBN1, FBN2, FCGR1A, FDPS, FGD6, FGFBP1, FH, FHL1, FKBP1A, FKBP2, FKBP3, FKBP4, FKBP9, FLG, FLG2, FLNA, FLNB, FMC1, FN1, FSCN1, FST, FSTL1, FSTL3, FUCA1, FUCA2, FUS, FXN, G3BP1, G6PD, GALM, GALNT2, GALNT7, GANAB, GAPDH, GARS1, GART, GBE1, GBP1, GC, GCSH, GDI1, GDI2, GGCT, GGH, GLG1, GLO1, GLOD4, GLRX, GLRX3, GLRX5, GLUD1, GM2A, GMFB, GNPDA1, GNPNAT1, GNS, GOLGA3, GOLM1, GOT1, GOT2, GPC1, GPI, GRB2, GRN, GRPEL1, GSDMA, GSN, GSR, GSS, GSTO1, GSTP1, H1-4, H1-5, H2AC8, H2BC12, H3C12, H4C16, HAPLN1, HAPLN4, HARS1, HAT1, HBA2, HBB, HDGF, HDGFL3, HEBP1, HEBP2, HEG1, HEXA, HEXB, HIKESHI, HLA-A, HLA-C, HMGA1, HMGA2, HMGB1, HMGB2, HMGN1, HMGN2, HMGN3, HNRNPA1, HNRNPA2B1, HNRNPAB, HNRNPC, HNRNPD, HNRNPF, HNRNPH1, HNRNPK, HNRNPL, HNRNPU, HNRNPUL2, HPRT1, HRNR, HSP90AA1, HSP90AB1, HSP90B1, HSPA1A, HSPA1L, HSPA4, HSPA5, HSPA8, HSPA9, HSPB1, HSPD1, HSPE1, HSPG2, HSPH1, HTRA1, HYI, HYOU1, HYPK, ICAM1, IDH1, IFI16, IFI30, IFT25, IGF2R, IGFBP2, IGFBP3, IGFBP4, IGFBP5, IGFBP6, IGFBP7, IGSF8, IL6, ILF2, ILF3, IMPA1, INHBA, INPP1, IPO5, IQGAP1, ISG15, ISOC1, ITGA3, ITGAE, ITGB1, ITGB4, ITGBL1, ITIH2, IWS1, JPT1, JPT2, JUP, KARS1, KHSRP, KLK10, KLK6, KPLCE, KPNB1, KPRP, KRT1, KRT10, KRT13, KRT14, KRT16, KRT17, KRT18, KRT19, KRT2, KRT31, KRT5, KRT6A, KRT6B, KRT7, KRT77, KRT78, KRT79, KRT8, KRT80, KRT84, KRT85, KRT9, KTN1, KYNU, L1CAM, LACTB2, LAMA1, LAMA3, LAMA4, LAMA5, LAMB1, LAMB2, LAMB3, LAMC1, LAMC2, LAMP1, LAMP2, LANCL1, LCN2, LCP1, LDHA, LDHB, LDLR, LGALS1, LGALS3, LGALS3BP, LGALS7B, LGMN, LMAN2, LMNA, LMNB1, LMNB2, LOX, LOXL2, LRG1, LRRFIP1, LSM2, LSM4, LSM8, LSR, LTA4H, LTBP1, LTBP2, LTBP3, LTF, LUM, LYPD3, LYZ, MACROH2A1, MAGOH, MAN2B1, MANBA, MANF, MAP4, MAPK1, MAPRE1, MARCKS, MARCKSL1, MAT2A, MAT2B, MATN2, MATR3, MCAM, MCM3, MCM6, MDH1, MDH2, MDK, ME1, MECP2, MED23, MEGF6, MESD, MET, MFAP2, MIEN1, MIF, MIX23, MMP1, MMP10, MMP13, MMP14, MMP2, MMP3, MOB1B, MRPL12, MRTO4, MS4A14, MSLN, MSN, MT2A, MTAP, MTDH, MTPN, MYDGF, MYH1, MYH10, MYH3, MYH4, MYH7, MYH8, MYH9, MYL1, MYL11, MYL6, MYOF, NAA25, NACA, NAE1, NAMPT, NANS, NAP1L1, NARS1, NASP, NAXE, NBL1, NDRG1, NECTIN1, NEDD8, NENF, NEO1, NFATC4, NHERF1, NID1, NID2, NIT2, NME1, NME2, NMT1, NOLC1, NPC2, NPEPL1, NPEPPS, NPM1, NRAS, NRP1, NSFL1C, NT5DC1, NUCB1, NUCKS1, NUCLEOLIN, NUDC, NUDCD1, NUDT1, NUDT14, NUDT21, NUDT3, NUDT5, NUMA1, NUTF2, OAT, OGFR, OLA1, OLFML2A, OTUB1, P4HB, PA2G4, PABPC1, PACSIN2, PAFAH1B1, PAICS, PAIP1, PAM, PARK7, PARP1, PAXX, PBDC1, PCBD1, PCBP1, PCBP2, PCDH1, PCDH7, PCMT1, PCNA, PCNP, PCOLCE, PCSK9, PDAP1, PDCD10, PDCD5, PDGFA, PDIA3, PDIA4, PDIA6, PDLIM5, PEBP1, PEPD, PFAS, PFDN1, PFDN2, PFDN4, PFDN5, PFDN6, PFN1, PFN2, PFN3, PGAM1, PGD, PGK1, PGLS, PGM1, PGM2, PGP, PHPT1, PI3, PIK3IP1, PIN4, PITHD1, PITPNB, PKM, PKP1, PLAU, PLAUR, PLBD2, PLCB3, PLEC, PLG, PLIN3, PLOD1, PLOD2, PLOD3, PLPBP, PLS1, PLS3, PLXNA1, PLXNB2, PNP, PNPO, POFUT1, POLR2G, POLR2H, PPA1, PPIA, PPIB, PPIE, PPIF, PPIL1, PPIL3, PPM1G, PPP1CB, PPP1R14B, PPP2CB, PPP2R1A, PPP3R1, PPP4C, PPP5C, PRCP, PRDX1, PRDX2, PRDX3, PRDX4, PRDX6, PRG4, PRKCSH, PRMT1, PRNP, PROCR, PRPF19, PRSS1, PRSS3, PSAP, PSAT1, PSG9, PSMA1, PSMA2, PSMA3, PSMA4, PSMA5, PSMA6, PSMA7, PSMB1, PSMB10, PSMB2, PSMB3, PSMB4, PSMB5, PSMB6, PSMB7, PSMB8, PSMB9, PSMD9, PSME1, PSME2, PSMF1, PSPH, PTBP1, PTGDS, PTGFRN, PTGR1, PTHLH, PTK2, PTK7, PTMA, PTMS, PTPA, PTPRF, PTPRK, PTPRS, PTX3, PUDP, PUF60, PVR, PXDN, PYCARD, PYGL, QDPR, QSOX1, RAB11A, RAB1A, RAC1, RACK1, RAD23A, RAD23B, RAN, RANBP1, RBBP4, RBBP7, RBBP9, RBKS, RBM12, RBM8A, RBMX, RBP4, RCC2, RCN1, RDX, REXO2, RGS10, RHOC, RIDA, RNASET2, RNH1, RNPEP, RPIA, RPL12, RPL7A, RPLP0, RPLP1, RPLP2, RPRD1B, RPS12, RPS28, RPSA, RRBP1, RRM2, RSU1, RTN4, RTRAF, RWDD1, S100A11, S100A13, S100A16, S100A2, S100A6, S100A7, S100A8, S100A9, SAFB, SBDS, SBSN, SCRN1, SCRN2, SDC1, SDC4, SDCBP, SDF4, SEC13, SEC24C, SEMA3C, SEMA7A, SEPHS1, SEPTIN9, SERBP1, SERPINA1, SERPINA3, SERPINB1, SERPINB12, SERPINB2, SERPINB3, SERPINB5, SERPINB6, SERPINC1, SERPINE1, SERPINE2, SERPINF1, SERPINH1, SERPINI1, SET, SF3A1, SF3B2, SF3B3, SF3B4, SFN, SFPQ, SGTA, SH3BGRL, SH3BGRL3, SH3KBP1, SIPA1, SIRPA, SKP1, SLC2A1, SLC3A2, SLC7A5, SLK, SLPI, SMARCC2, SNCG, SNRPA, SNRPB2, SNX12, SOD1, SOD2, SP100, SPARC, SPINT1, SPINT2, SPOCK1, SPON2, SPRR1B, SPRR2E, SPTAN1, SPTBN1, SRGN, SRI, SRP9, SRSF1, SRSF2, SSB, SSBP1, SSRP1, ST13, ST14, STC2, STIP1, STMN1, STX7, SUB1, SUMF2, SUMO1, SUMO2, SUMO3, SUPT16H, SUPT5H, SYAP1, SYNCRIP, TACSTD2, TAGLN2, TALDO1, TARS1, TATDN1, TBCA, TBL1XR1, TCEA1, TCOF1, TCP1, TENM2, TES, TF, TFG, TFPI, TFRC, TGFBI, TGM1, TGM2, TGM3, TGOLN2, THBS1, THBS2, THOP1, TIMM10, TIMP1, TIMP2, TINAGL1, TIPRL, TK2, TKT, TLN1, TMA7, TMEM132A, TMPO, TMTC3, TNC, TNFRSF12A, TNFRSF21, TNNC2, TPD52, TPD52L2, TPI1, TPM1, TPM2, TPM3, TPM4, TPP1, TPP2, TPR, TPT1, TRAF2, TRAP1, TRIP10, TSN, TSNAX, TTN, TUBA1B, TUBB, TUBB4A, TWF1, TWF2, TWSG1, TXN, TXNDC12, TXNDC17, TXNDC5, TXNL1, TXNL4A, TXNRD1, U2AF2, UBA1, UBA2, UBB, UBE2D2, UBE2H, UBE2I, UBE2K, UBE2L3, UBE2M, UBE2N, UBE2R2, UBE2T, UBE2V1, UBE2V2, UBFD1, UBQLN1, UBR7, UCHL1, UCHL3, UFC1, UFD1, UFM1, UGP2, ULBP2, UPP1, UQCRH, UROD, USP17L3, VAPA, VASN, VAT1, VBP1, VCAN, VCL, VCP, VEGFA, VEGFC, VIM, VPS26A, VPS35, VTN, WARS1, WDR1, WDR12, WDR5, WFDC2, XRCC5, XRCC6, YBX1, YIPF3, YTHDF3, YWHAB, YWHAE, YWHAG, YWHAH, YWHAQ, YWHAZ, ZNF207, ZYX
